Paper: PMC8323604 (part 1 of 2)
Source: Rummagene, which extracts columns of genes from supplementary tables. Genes are given as human symbols even where the study used another organism, and not in the table's order.

Column: peerj-09-11872-s001.xlsx-Reference-9-Gene_name
Caption: The detailed proteomic results of each study are presented in **File 1**  The detailed proteomic results of each study  Click here for additional data file
Genes (61): ACTA2, ACTB, ACTN1, ALB, APCS, APOA1, APOD, BGN, C3, CA1, CACNA1C, CFH, CLUL1, COL1A1, COL1A2, COL6A1, CP, CTSG, DDAH2, DEFA1, EEF1A1, EGF, F2, FGA, FGB, FGG, FN1, GAPDH, GP1BA, HBA1, HBA2, HBB, HPX, HRG, HSPB1, IGF1, KNG1, LMAN2, LYZ, MAN1A1, MASP2, MPO, MXRA8, MYH9, MYL1, ORM1, ORM2, PLAUR, PLG, PRDX2, PROZ, RNASE3, S100A12, S100A8, S100A9, S100P, SERPINA1, SPP1, TF, UMOD, VTN

Column: peerj-09-11872-s001.xlsx-Reference-9-ENSEMBL_ID
Caption: The detailed proteomic results of each study are presented in **File 1**  The detailed proteomic results of each study  Click here for additional data file
Genes (59): ACTA2, ACTB, ACTN1, ALB, APCS, APOA1, APOD, BGN, C3, CA1, CACNA1C, CFH, CLUL1, COL1A2, COL6A1, CP, CTSG, DDAH2, DEFA1, EEF1A1, EGF, F2, FGA, FGB, FGG, FN1, GAPDH, GP1BA, HBA1, HBA2, HBB, HPX, HRG, HSPB1, IGF1, KNG1, LMAN2, LYZ, MAN1A1, MASP2, MPO, MXRA8, MYL1, ORM1, ORM2, PLAUR, PLG, PRDX2, PROZ, RNASE3, S100A12, S100A8, S100A9, S100P, SERPINA1, SPP1, TF, UMOD, VTN

Column: peerj-09-11872-s001.xlsx-Reference-10-Gene_name
Caption: The detailed proteomic results of each study are presented in **File 1**  The detailed proteomic results of each study  Click here for additional data file
Genes (151): ACTA1, AHCYL1, AKNA, ALB, AMBP, ANKRD30A, ANP32A, AP3B1, APCS, APLP2, APOA1, APOA4, APOB, APOC1, APOD, APOE, APP, ARSI, ASAH1, ASB17, ASL, ASS1, ATP5F1A, C3, C4BPA, C4BPB, CAND1, CCDC178, CD180, CLIP2, CLU, CTSG, CWC25, CYP4X1, DAAM1, DEK, DENND5A, DHX15, DTNB, ECM2, EEF1A1, EGF, EIF3C, EIF5, EPB41L3, EVC2, F10, F2, F9, FBXL18, FGA, FGB, FGG, GIGYF2, GPKOW, GTF2IRD1, H4C11, HBB, HBEGF, HKDC1, HMGB1, HMGCLL1, HNRNPC, HP, HRG, HSP90AA1, HSP90AB1, HSP90B1, HSPB1, IFT38, IGFBP5, KAZN, KCNMB2, KNG1, KRT1, KRT13, KRT14, KRT18, KRT7, KRT8, KRT9, L3MBTL2, LTF, MASP2, MGP, MICALL2, MPO, MXRA8, MYH9, NAA25, NACA, NAPSA, NONO, NPM1, NUCLEOLIN, ORC4, PAN3, PDIA4, PEX1, PLG, POLK, PRKAB2, PRKAR2A, PROC, PROS1, PROZ, PRX, PSAP, PSCA, PSMC5, PTGES3, PTK2B, PWP2, RAB13, RAD50, RAPH1, RGS22, S100A8, S100A9, SAFB, SDC4, SDE2, SET, SOD3, SP110, SPIDR, SPP1, SPP2, SRSF1, SRSF3, SRSF6, ST13, SUB1, SYCP1, SYNE3, TCOF1, TJAP1, TJP2, TMEM40, TMF1, TMTC1, TNFAIP2, TRAF1, TRAP1, TRPS1, UBB, UMOD, USPL1, VPS16, VTN, WNT7A

Column: peerj-09-11872-s001.xlsx-Reference-10-ENSEMBL_ID
Caption: The detailed proteomic results of each study are presented in **File 1**  The detailed proteomic results of each study  Click here for additional data file
Genes (148): ACTA1, AHCYL1, AKNA, ALB, AMBP, ANKRD30A, ANP32A, AP3B1, APCS, APLP2, APOA1, APOA4, APOB, APOC1, APOD, APOE, APP, ARSI, ASAH1, ASB17, ASL, ASS1, ATP5F1A, C3, C4BPA, C4BPB, CAND1, CCDC178, CD180, CLIP2, CLU, CTSG, CYP4X1, DAAM1, DEK, DENND5A, DHX15, DTNB, EEF1A1, EGF, EIF3C, EIF5, EPB41L3, EVC2, F10, F2, F9, FBXL18, FGA, FGB, FGG, GIGYF2, GPKOW, GTF2IRD1, H4C11, HBB, HBEGF, HKDC1, HMGB1, HMGCLL1, HNRNPC, HP, HRG, HSP90AA1, HSP90AB1, HSP90B1, HSPB1, IFT38, IGFBP5, KAZN, KCNMB2, KNG1, KRT1, KRT13, KRT14, KRT18, KRT7, KRT8, KRT9, L3MBTL2, LTF, MASP2, MGP, MICALL2, MPO, MXRA8, MYH9, NAA25, NACA, NAPSA, NONO, NPM1, NUCLEOLIN, ORC4, PAN3, PDIA4, PEX1, PLG, POLK, PRKAB2, PRKAR2A, PROC, PROS1, PROZ, PRX, PSAP, PSCA, PSMC5, PTGES3, PTK2B, PWP2, RAB13, RAD50, RGS22, S100A8, S100A9, SAFB, SDC4, SDE2, SET, SOD3, SP110, SPIDR, SPP1, SPP2, SRSF1, SRSF3, SRSF6, ST13, SUB1, SYCP1, SYNE3, TCOF1, TJAP1, TJP2, TMEM40, TMF1, TMTC1, TNFAIP2, TRAF1, TRAP1, TRPS1, UBB, UMOD, USPL1, VPS16, VTN, WNT7A

Column: peerj-09-11872-s001.xlsx-Reference-11-Gene_name
Caption: The detailed proteomic results of each study are presented in **File 1**  The detailed proteomic results of each study  Click here for additional data file
Genes (10): AZU1, CTSG, DEFA3, ELANE, H4C14, LYZ, PRTN3, S100A12, S100A8, S100A9

Column: peerj-09-11872-s001.xlsx-Reference-11-ENSEMBL_ID
Caption: The detailed proteomic results of each study are presented in **File 1**  The detailed proteomic results of each study  Click here for additional data file
Genes (11): AZU1, CTSG, DEFA3, ELANE, H4C14, LYZ, PRTN3, RNASE3, S100A12, S100A8, S100A9

Column: peerj-09-11872-s001.xlsx-Reference-12-Gene_name; peerj-09-11872-s001.xlsx-Reference-12-ENSEMBL_ID
Caption: The detailed proteomic results of each study are presented in **File 1**  The detailed proteomic results of each study  Click here for additional data file
Genes (29): ALB, AZU1, C3, CTSG, DEFA1, ELANE, F2, HBA1, HBA2, HBB, HDAC1, HRG, LCN1, LCN2, LTF, LYZ, MPO, ORM1, PLG, PROC, PRTN3, RDX, RNASE3, S100A8, S100A9, SERPINA1, TNF, TXNRD1, UMOD

Column: peerj-09-11872-s001.xlsx-Reference-13-Gene_name
Caption: The detailed proteomic results of each study are presented in **File 1**  The detailed proteomic results of each study  Click here for additional data file
Genes (74): A1BG, ACP3, AGT, AHSG, ALB, ALDOB, AMBP, ANPEP, ANXA1, ANXA2, APOD, C3, C4A, C4B, CD14, CDH11, CEL, COL15A1, COL6A1, COL6A3, CP, CPE, CRNN, CSPG4, CUBN, DSG1, DSP, EFEMP1, EFEMP2, EGF, EGFR, F2, F7, FBLN5, GAA, GM2A, GSN, HGSNAT, HMCN1, HSPG2, HYAL1, ITIH4, KNG1, LCAT, LGALS3BP, LMAN2, LRP1, LTF, MAN1A1, MASP1, MASP2, NID1, PGLS, PGLYRP2, PIGR, PROZ, RPS27A, S100A7, S100A8, S100A9, SERPINA1, SERPINA3, SERPINA5, SERPINB3, SERPINB4, SERPINC1, SERPING1, SOD1, SOD3, SPP1, TPP1, UMOD, VASN, ZG16B

Column: peerj-09-11872-s001.xlsx-Reference-13-ENSEMBL_ID
Caption: The detailed proteomic results of each study are presented in **File 1**  The detailed proteomic results of each study  Click here for additional data file
Genes (69): A1BG, ACP3, AGT, AHSG, ALB, ALDOB, AMBP, ANPEP, ANXA1, ANXA2, APOD, C3, C4A, C4B, CD14, CDH11, CEL, COL15A1, COL6A1, COL6A3, CP, CPE, CRNN, CSPG4, CUBN, DSG1, DSP, EFEMP1, EFEMP2, EGF, EGFR, F2, F7, FBLN5, GAA, GM2A, GSN, HGSNAT, HMCN1, HSPG2, HYAL1, ITIH4, KNG1, LCAT, LGALS3BP, LMAN2, LRP1, MAN1A1, MASP2, NID1, PGLS, PIGR, PROZ, RPS27A, S100A7, S100A8, S100A9, SERPINA1, SERPINA3, SERPINA5, SERPINB4, SERPINC1, SOD1, SOD3, SPP1, TPP1, UMOD, VASN, ZG16B

Column: peerj-09-11872-s001.xlsx-Reference-14-Gene_name
Caption: The detailed proteomic results of each study are presented in **File 1**  The detailed proteomic results of each study  Click here for additional data file
Genes (32): ALB, AMBP, ANXA1, ANXA2, CD14, CFAP97, COL15A1, COL6A1, CSTA, DCD, DSG1, EGF, F2, FLG2, GGH, HRNR, HSPG2, LMAN2, PROZ, RPS27A, S100A8, S100A9, SDC4, SERPINA5, SERPINB13, SERPINB4, SERPING1, SPP1, TTBK1, TTBK2, UMOD, VASN

Column: peerj-09-11872-s001.xlsx-Reference-14-ENSEMBL_ID
Caption: The detailed proteomic results of each study are presented in **File 1**  The detailed proteomic results of each study  Click here for additional data file
Genes (31): ALB, AMBP, ANXA1, ANXA2, CD14, CFAP97, COL15A1, COL6A1, CSTA, DCD, DSG1, EGF, F2, FLG2, GGH, HRNR, HSPG2, LMAN2, PROZ, RPS27A, S100A9, SDC4, SERPINA5, SERPINB13, SERPINB4, SERPING1, SPP1, TTBK1, TTBK2, UMOD, VASN

Column: peerj-09-11872-s001.xlsx-Reference-15-Gene_name
Caption: The detailed proteomic results of each study are presented in **File 1**  The detailed proteomic results of each study  Click here for additional data file
Genes (51): A1BG, ACTB, AGR2, AHCY, ALB, APCS, APOD, C3, C9, CA1, CLU, COL1A1, COL1A2, CTSG, DDAH2, DEFA1, FGA, FGB, FGG, FN1, GAPDH, H2BC21, HBA1, HBA2, HBB, HMGB2, HP, HRG, HSPB1, IGF1, KNG1, LMAN2, LTF, LYZ, MASP2, MPO, MXRA8, MYH9, MYL1, PLG, PROC, RNASE3, S100A12, S100A8, S100A9, SERPINA1, SERPINC1, SPP1, TF, UMOD, VTN

Column: peerj-09-11872-s001.xlsx-Reference-15-ENSEMBL_ID
Caption: The detailed proteomic results of each study are presented in **File 1**  The detailed proteomic results of each study  Click here for additional data file
Genes (50): A1BG, ACTB, AGR2, AHCY, APCS, APOD, C3, C9, CA1, CLU, COL1A1, COL1A2, CTSG, DDAH2, DEFA1, FGA, FGB, FGG, FN1, GAPDH, H2BC21, HBA1, HBA2, HBB, HMGB2, HP, HRG, HSPB1, IGF1, KNG1, LMAN2, LTF, LYZ, MASP2, MPO, MXRA8, MYH9, MYL1, PLG, PROC, RNASE3, S100A12, S100A8, S100A9, SERPINA1, SERPINC1, SPP1, TF, UMOD, VTN

Column: peerj-09-11872-s001.xlsx-Reference-16-Gene_name
Caption: The detailed proteomic results of each study are presented in **File 1**  The detailed proteomic results of each study  Click here for additional data file
Genes (26): A1BG, ALB, AMBP, APCS, APOA1, CALR, CASP14, CSTA, DEFA3, ELANE, F2, FABP4, GGH, LTF, LYZ, MASP2, PROZ, RETN, S100A7, S100A8, S100A9, SPP1, TF, UBB, UBC, UMOD

Column: peerj-09-11872-s001.xlsx-Reference-16-ENSEMBL_ID
Caption: The detailed proteomic results of each study are presented in **File 1**  The detailed proteomic results of each study  Click here for additional data file
Genes (26): A1BG, ALB, AMBP, APCS, APOA1, CALR, CASP14, CSTA, DCD, DEFA3, ELANE, F2, FABP4, GGH, LTF, LYZ, MASP2, RETN, S100A7, S100A8, S100A9, SPP1, TF, UBB, UBC, UMOD

Column: peerj-09-11872-s001.xlsx-Reference-17-Gene_name
Caption: The detailed proteomic results of each study are presented in **File 1**  The detailed proteomic results of each study  Click here for additional data file
Genes (261): A1BG, A2M, ABCD4, ACTB, AGT, AHSG, ALAS1, ALB, AMBP, ANP32B, ANXA1, ANXA2, APCS, APOA1, APOA2, APOA4, APOB, APOC1, APOC2, APOD, APOH, APOL1, ARFIP1, ASAH1, ASPM, ASS1, ATP5F1B, ATP6AP2, ATP6V0C, AZU1, B2M, BCL6B, BLVRB, BRCA1, C1QB, C1QC, C1R, C1S, C2, C3, C4A, C4BPA, C5, C8B, C9, CA1, CAP1, CCDC78, CCDC88A, CCT5, CD59, CD63, CD82, CDC37, CEACAM5, CEACAM6, CEACAM8, CEP192, CFB, CKMT2, CLTC, CLU, COL15A1, COL6A1, CP, CSTF3, CTSD, DACT1, DDX53, DEFA1, DHRS2, DYNC1LI2, EEF1A1, EGF, ELANE, ELF2, EPX, F10, F2, FASN, FER1L5, FGA, FGB, FGG, FGL2, FLNB, FN1, FRMPD3, GAPDH, GC, GPLD1, GRHL1, GSN, GSTA1, H1-6, H2AC18, H2AC8, H2AZ2, H2BC3, H3-5, H4C14, H4C6, HBA1, HBA2, HBB, HBD, HBG1, HP, HPGD, HPR, HPX, HRG, HSP90AA1, HSP90AB1, HSPA6, HSPA8, HSPB1, ITIH1, ITIH2, ITIH4, JCHAIN, KCNK7, KIF1A, KIF1B, KIF3A, KNG1, KRT1, KRT10, KRT13, KRT14, KRT15, KRT17, KRT18, KRT19, KRT2, KRT4, KRT6A, KRT6B, KRT7, KRT73, KRT75, KRT77, KRT79, KRT8, KRT85, KRT9, LAMP1, LAMP2, LDHB, LGALS3BP, LGALS7, LGALS7B, LMAN2, LMNA, LOC110384692, LTF, LY6D, LYZ, MALRD1, MAP7D2, MAP7D3, MASP2, MCM10, MDH2, MIB2, MICALL2, MIDEAS, MPO, MRNIP, MRPL12, MUC1, MXRA8, MYH9, MYO5B, NALCN, NAPSA, NELFB, NPM1, ORM1, OTOA, PFN1, PGK1, PHACTR4, PHF14, PHIP, PLG, PON1, PRDX2, PROS1, PROZ, PRTN3, PSAP, PSCA, PTMA, QPCT, RAB15, RAB1A, RAB33B, RAB6A, RGS9, RHBDF1, RIF1, RNASE3, RNGTT, RPL29, RPL8, RPS27A, S100A11, S100A12, S100A6, S100A8, S100A9, S100P, SECTM1, SERPINA1, SERPINA3, SERPINA5, SERPINB1, SERPINB6, SERPINC1, SERPIND1, SERPINF1, SERPINF2, SERPING1, SET, SHOC2, SHROOM3, SIMC1, SLF2, SPP1, STOM, STOML3, SUPT6H, SVIL, SYNE1, SYNPO2, SYPL1, TF, TGFBI, TKT, TMC7, TPI1, TPP1, TRAP1, TRIM72, TRPA1, TTR, TUBA1B, TUBB3, TUBB4B, TUBB6, UMOD, UPP2, VDAC1, VIM, VMO1, VTN, VWA3A, VXN, WDR35, ZNF717

Column: peerj-09-11872-s001.xlsx-Reference-17-ENSEMBL_ID
Caption: The detailed proteomic results of each study are presented in **File 1**  The detailed proteomic results of each study  Click here for additional data file
Genes (257): A1BG, A2M, ABCD4, ACTB, AGT, AHSG, ALAS1, ALB, AMBP, ANP32B, ANXA1, ANXA2, APCS, APOA1, APOA2, APOA4, APOB, APOC1, APOC2, APOD, APOH, APOL1, ARFIP1, ASAH1, ASPM, ASS1, ATP5F1B, ATP6AP2, ATP6V0C, AZU1, B2M, BCL6B, BLVRB, BRCA1, C1QB, C1QC, C1R, C1S, C2, C3, C4A, C4BPA, C5, C8B, C9, CA1, CAP1, CCDC78, CCDC88A, CCT5, CD59, CD63, CD82, CDC37, CEACAM5, CEACAM6, CEACAM8, CEP192, CFB, CKMT2, CLTC, CLU, COL15A1, COL6A1, CP, CSTF3, CTSD, DACT1, DDX53, DEFA1, DHRS2, DYNC1LI2, EEF1A1, EGF, ELANE, ELF2, EPX, F10, F2, FASN, FER1L5, FGA, FGB, FGG, FGL2, FLNB, FN1, FRMPD3, GAPDH, GC, GPLD1, GRHL1, GSN, GSTA1, H1-6, H2AC8, H2AZ2, H2BC3, H3-5, H4C14, H4C6, HBA1, HBA2, HBB, HBD, HBG1, HP, HPGD, HPR, HPX, HRG, HSP90AA1, HSP90AB1, HSPA6, HSPA8, HSPB1, ITIH1, ITIH2, ITIH4, JCHAIN, KCNK7, KIF1A, KIF1B, KIF3A, KNG1, KRT1, KRT10, KRT13, KRT14, KRT15, KRT17, KRT18, KRT19, KRT2, KRT4, KRT6A, KRT6B, KRT7, KRT73, KRT75, KRT77, KRT79, KRT8, KRT85, KRT9, LAMP1, LAMP2, LDHB, LGALS3BP, LGALS7B, LMAN2, LMNA, LTF, LY6D, LYZ, MALRD1, MAP7D2, MAP7D3, MASP2, MCM10, MDH2, MIB2, MICALL2, MIDEAS, MPO, MRNIP, MRPL12, MUC1, MXRA8, MYH9, MYO5B, NALCN, NAPSA, NELFB, NPM1, ORM1, OTOA, PFN1, PGK1, PHACTR4, PHF14, PHIP, PLG, PON1, PRDX2, PROS1, PROZ, PRTN3, PSAP, PSCA, PTMA, QPCT, RAB15, RAB1A, RAB33B, RAB6A, RGS9, RHBDF1, RIF1, RNASE3, RNGTT, RPL29, RPL8, RPS27A, S100A11, S100A12, S100A6, S100A8, S100A9, S100P, SECTM1, SERPINA1, SERPINA3, SERPINA5, SERPINB1, SERPINB6, SERPINC1, SERPIND1, SERPINF1, SERPINF2, SERPING1, SET, SHOC2, SHROOM3, SIMC1, SLF2, SPP1, STOM, STOML3, SUPT6H, SVIL, SYNE1, SYNPO2, SYPL1, TF, TGFBI, TKT, TMC7, TPI1, TPP1, TRAP1, TRIM72, TRPA1, TTR, TUBA1B, TUBB3, TUBB6, UMOD, UPP2, VDAC1, VIM, VMO1, VTN, VWA3A, VXN, WDR35, ZNF717

Column: peerj-09-11872-s001.xlsx-Reference-18-Gene_name
Caption: The detailed proteomic results of each study are presented in **File 1**  The detailed proteomic results of each study  Click here for additional data file
Genes (26): ALB, APOA1, APOD, APOE, COL3A1, COL4A3, CSTA, EPX, F2, FABP5, H2BC21, H4C14, HBA1, HBA2, HBB, PROS1, PROZ, RNASE3, S100A8, S100A9, SOD1, SOD2, SOD3, SPP1, SPP2, UMOD

Column: peerj-09-11872-s001.xlsx-Reference-18-ENSEMBL_ID
Caption: The detailed proteomic results of each study are presented in **File 1**  The detailed proteomic results of each study  Click here for additional data file
Genes (24): ALB, APOA1, APOD, APOE, COL3A1, COL4A3, EPX, F2, FABP5, H2BC21, H4C14, HBA1, HBA2, HBB, MASP2, PROS1, PROZ, RNASE3, S100A8, S100A9, SOD1, SOD3, SPP1, UMOD

Column: peerj-09-11872-s001.xlsx-Reference-19-Gene_name
Caption: The detailed proteomic results of each study are presented in **File 1**  The detailed proteomic results of each study  Click here for additional data file
Genes (87): ACTB, ACTC1, ACTG1, AHSG, ALB, AMOT, ANP32A, ANP32B, APCS, APOA1, APOD, APP, ASS1, AZU1, C3, C4BPA, C9, CANX, CASQ2, CLU, CTSG, DCD, DEFA3, EGF, EPX, F10, FGA, FGB, FGG, FN1, GSTM3, HBA1, HBA2, HBB, HMGB1, HMGB2, HRG, HSP90AA1, HSP90B1, HSPB1, LTF, LYZ, MASP2, MGP, MPO, MYH9, MYL6, NOLC1, NPHS2, NPM3, NUCLEOLIN, ORM1, PKHD1, PLAU, PRG2, PRG3, PROC, PROS1, PROZ, PTMA, PTPRCAP, RNASE3, S100A12, S100A8, S100A9, SDC4, SEMG1, SERPINA1, SET, SIPA1L1, SLPI, SOX30, SPP1, SPP2, SRSF1, SRSF2, SRSF3, SRSF7, THRB, TPI1, TUBA1A, TUBA1C, TUBA8, TUBB, TUBB4B, UMOD, VTN

Column: peerj-09-11872-s001.xlsx-Reference-20-Gene_name
Caption: The detailed proteomic results of each study are presented in **File 1**  The detailed proteomic results of each study  Click here for additional data file
Genes (73): A2M, ACTA2, ACTB, ACTBL2, ACTG1, ALB, AMBP, ANXA2, ANXA3, ANXA5, APCS, APOA1, APOB, APOD, AZU1, BPI, C3, C4A, C4BPA, C9, CA1, CAT, CEACAM1, CEACAM6, CFB, CFH, COL12A1, COL1A1, COL1A2, COL6A3, CP, CTSG, DEFA1, DEFA3, ELANE, EPX, FGA, FGB, FGG, FN1, FTL, HBA1, HBA2, HBB, HBD, HBE1, HBG1, HBG2, HP, HPR, HRG, IGH, IGK, IGL, ITIH1, ITIH4, ITLN1, LTF, LYZ, MPO, ORM2, PLG, PRG2, PRTN3, RETN, RNASE3, S100A8, S100A9, SERPINA1, STOM, TF, UMOD, VTN

Column: peerj-09-11872-s001.xlsx-Reference-20-ENSEMBL_ID
Caption: The detailed proteomic results of each study are presented in **File 1**  The detailed proteomic results of each study  Click here for additional data file
Genes (70): A2M, ACTA2, ACTB, ACTBL2, ACTG1, ALB, AMBP, ANXA2, ANXA3, ANXA5, APCS, APOA1, APOB, APOD, AZU1, BPI, C3, C4A, C4BPA, C9, CA1, CAT, CEACAM1, CEACAM6, CFB, CFH, COL12A1, COL1A1, COL1A2, COL6A3, CP, CTSG, DEFA1, DEFA3, ELANE, EPX, FGA, FGB, FGG, FN1, FTL, HBA1, HBA2, HBB, HBD, HBE1, HBG1, HBG2, HP, HPR, HRG, ITIH1, ITIH4, ITLN1, LTF, LYZ, MPO, ORM2, PLG, PRG2, PRTN3, RETN, RNASE3, S100A8, S100A9, SERPINA1, STOM, TF, UMOD, VTN

Column: peerj-09-11872-s001.xlsx-Reference-21-Gene_name
Caption: The detailed proteomic results of each study are presented in **File 1**  The detailed proteomic results of each study  Click here for additional data file
Genes (48): AHSG, ANXA2, APCS, CSTA, CTSD, DCD, DEFA1, DSC1, DSG1, ELANE, ENO1, F2, FABP5, FBXO2, FGA, FLG, GGCT, H4C15, HBA1, HBA2, HBB, HRNR, HSP90AA1, HSPB1, JUP, KLK7, LAMP1, LTF, PEBP1, PRDX1, PROZ, S100A7, S100A8, S100A9, SBSN, SERPINB12, SERPINB13, SERPINB7, SERPINB8, SNX25, SPACA3, SPP1, TGM3, TPI1, TXN, UBC, UMOD, VTN

Column: peerj-09-11872-s001.xlsx-Reference-21-ENSEMBL_ID
Caption: The detailed proteomic results of each study are presented in **File 1**  The detailed proteomic results of each study  Click here for additional data file
Genes (41): AHSG, ANXA2, APCS, CSTA, CTSD, DEFA1, DSC1, DSG1, ELANE, ENO1, F2, FBXO2, FGA, FLG, GGCT, H4C15, HBB, HRNR, HSP90AA1, HSPB1, JUP, KLK7, LAMP1, LTF, PEBP1, PRDX1, PROZ, S100A7, S100A9, SBSN, SERPINB12, SERPINB13, SERPINB7, SERPINB8, SNX25, SPP1, TGM3, TPI1, TXN, UMOD, VTN

Column: peerj-09-11872-s001.xlsx-Reference-22-Gene_name
Caption: The detailed proteomic results of each study are presented in **File 1**  The detailed proteomic results of each study  Click here for additional data file
Genes (56): AHSG, ALB, ANXA1, ANXA2, APCS, APOA1, APOA4, APOB, APOC1, C3, C4BPA, C4BPB, CALR, COL6A2, COL6A3, CSTA, CTSG, DCD, DDN, ECPAS, ELANE, EPX, F2, FABP5, FGA, FLNC, GAS6, GGH, H2BC13, H3C14, H4C14, HSP90AA1, HSP90AB1, LCN1, LTF, LYZ, MASP2, MPO, MYH9, NUCLEOLIN, OBSCN, PEX1, PRG2, PRG4, PROS1, PROZ, ROCK1, RPS27A, S100A12, S100A8, S100A9, SPP1, SYNE1, UMOD, UTRN, VTN

Column: peerj-09-11872-s001.xlsx-Reference-22-ENSEMBL_ID
Caption: The detailed proteomic results of each study are presented in **File 1**  The detailed proteomic results of each study  Click here for additional data file
Genes (54): AHSG, ANXA1, ANXA2, APCS, APOA1, APOA4, APOC1, C3, C4BPA, C4BPB, CALR, COL6A2, COL6A3, CSTA, CTSG, DCD, DDN, ECPAS, ELANE, EPX, F2, FABP5, FGA, FLNC, GAS6, GGH, H2BC13, H3C14, H4C14, HSP90AA1, HSP90AB1, LCN1, LTF, LYZ, MASP2, MPO, MYH9, NUCLEOLIN, OBSCN, PEX1, PRG2, PRG4, PROS1, PROZ, ROCK1, RPS27A, S100A12, S100A8, S100A9, SPP1, SYNE1, UMOD, UTRN, VTN

Column: peerj-09-11872-s001.xlsx-Reference-23-Gene_name
Caption: The detailed proteomic results of each study are presented in **File 1**  The detailed proteomic results of each study  Click here for additional data file
Genes (126): ACTB, ACTR3, ALB, ALDOA, ANXA1, ANXA11, ANXA2, ANXA3, ANXA4, ANXA5, ANXA6, APOA1, ARHGDIA, ARHGDIB, ATP5F1B, AZU1, BGN, BPI, C1QC, C3, CALR, CAP1, CAPG, CAT, CEACAM1, CFL1, CLIC1, COL12A1, COL6A1, COL6A2, COL6A3, CP, CTSB, CTSD, CTSG, DCN, DEFA1, DEFA3, DEFA4, ELANE, ENO1, FBN1, FBP1, FGA, FGB, FGG, FN1, FTH1, FTL, GAPDH, GRN, GSN, GSTP1, H2AC12, H2AC20, H2AZ1, H3-3A, H3C14, H4C9, HBA1, HBA2, HBB, HBD, HLA-B, HLA-DRA, HP, HSP90AA1, HSP90B1, HSPA5, KRT1, KRT10, KRT2, LCN2, LCP1, LDHA, LGALS1, LTF, LUM, LYZ, MPO, MYH9, MYL6, ORM1, ORM2, P4HB, PDIA3, PDIA6, PEBP1, PFN1, PGAM1, PGK1, PGLYRP1, PKM, POSTN, PPIA, PPIB, PRDX1, PRTN3, RETN, RNASE3, RPL12, S100A10, S100A11, S100A12, S100A8, S100A9, SERPINA1, SERPINB1, SOD2, STOM, TAGLN2, TF, TGFBI, THBS1, TMED10, TMSB4X, TNC, TPI1, TUBA1B, TUBB, UBC, UMOD, VIM, VTN, YWHAB, YWHAZ

Column: peerj-09-11872-s001.xlsx-Reference-23-ENSEMBL_ID
Caption: The detailed proteomic results of each study are presented in **File 1**  The detailed proteomic results of each study  Click here for additional data file
Genes (124): ACTB, ACTR3, ALB, ALDOA, ANXA1, ANXA11, ANXA2, ANXA3, ANXA4, ANXA5, ANXA6, APOA1, ARHGDIA, ARHGDIB, ATP5F1B, AZU1, BGN, BPI, C1QC, C3, CALR, CAP1, CAPG, CAT, CEACAM1, CFL1, CLIC1, COL12A1, COL6A1, COL6A2, COL6A3, CP, CTSB, CTSD, CTSG, DCN, DEFA1, DEFA3, DEFA4, ELANE, ENO1, FBN1, FBP1, FGA, FGB, FGG, FN1, FTH1, FTL, GAPDH, GRN, GSN, GSTP1, H2AC12, H2AC20, H2AZ1, H3-3A, H3C14, H4C9, HBA1, HBB, HBD, HLA-B, HLA-DRA, HP, HSP90AA1, HSP90B1, HSPA5, KRT1, KRT10, KRT2, LCN2, LCP1, LDHA, LGALS1, LTF, LUM, LYZ, MPO, MYH9, MYL6, ORM1, ORM2, P4HB, PDIA3, PDIA6, PEBP1, PFN1, PGAM1, PGK1, PGLYRP1, PKM, POSTN, PPIA, PPIB, PRDX1, PRTN3, RETN, RNASE3, RPL12, S100A10, S100A11, S100A12, S100A8, S100A9, SERPINA1, SERPINB1, STOM, TAGLN2, TF, TGFBI, THBS1, TMED10, TMSB4X, TNC, TPI1, TUBA1B, TUBB, UBC, UMOD, VIM, VTN, YWHAB, YWHAZ

Column: peerj-09-11872-s001.xlsx-Reference-24-Gene_name
Caption: The detailed proteomic results of each study are presented in **File 1**  The detailed proteomic results of each study  Click here for additional data file
Genes (626): A1BG, A2M, ABCF1, ABHD14B, ABI1, ACOT11, ACTB, ACTBL2, ACTN1, ACTN4, ACTR2, ACTR3, ACY1, ADGRB3, AGR2, AGRN, AHCY, AHCYL1, AIMP1, AKR1A1, AKR1B1, AKR1C1, AKR1C2, AKR1C3, ALB, ALDH1L1, ALDH9A1, ALDOB, AMBP, ANGPTL2, ANGPTL6, ANKS1A, ANP32A, ANP32B, ANP32E, ANXA10, ANXA2, ANXA4, ANXA9, AP3B1, AP3D1, APCS, APLP2, APOA1, APOA2, APOA4, APOB, APOD, APOE, APOL1, APOM, APP, ARF1, ARF3, ARF4, ARF5, ARHGEF10L, ARPC4, ASAH1, ASS1, ATAD5, ATIC, ATP1A1, ATP1A2, ATP2A2, ATP2B2, ATP5F1A, ATP5F1B, ATP6AP2, ATP6V1A, ATP6V1B2, AZU1, B2M, BDH2, BGN, BLVRB, BOD1L1, C1QA, C1QB, C1R, C1S, C2, C3, C4A, C4B, C4BPA, C4BPB, C5, C8B, C9, CA1, CA2, CALR, CAMK2D, CAND1, CANX, CAP1, CAPN1, CAPNS1, CAPS, CAT, CBR1, CCT2, CCT3, CCT4, CCT5, CCT6A, CCT7, CD44, CD55, CD59, CD84, CDC42, CDH1, CDH15, CEACAM6, CEACAM8, CFB, CFH, CFHR1, CFHR5, CFL1, CKB, CLEC3B, CLIC1, CLNS1A, CLTC, CLU, CMBL, CNDP2, COL14A1, COL15A1, COL18A1, COL5A1, COL6A1, COMP, COMT, COPA, COPB2, COPG1, COPS4, CORO1A, CORO1B, CP, CPB2, CPQ, CPVL, CRYAB, CRYL1, CSDE1, CST3, CSTB, CTNNA1, CTNND1, CTSB, CTSC, CTSD, CTSG, CTSL, CTSZ, CYB5A, CYFIP1, DACT3, DARS1, DBNL, DCD, DDAH2, DDOST, DDX1, DDX3X, DDX3Y, DEFA1, DEFA4, DHRS2, DHX15, DHX9, DNAJA1, DNASE2, DNM1L, DNM2, DSC2, DSTN, DYNC1H1, ECHS1, EEA1, EEF1A1, EEF1B2, EEF1D, EEF1G, EEF2, EFTUD2, EGF, EHD4, EIF3A, EIF3B, EIF3C, EIF3D, EIF3E, EIF3F, EIF3I, EIF3M, EIF4A1, EIF4A2, EIF5, EIF5A, EIF5AL1, EIF5B, ELANE, EML4, ENO1, EPB41L1, EPDR1, EPPK1, EPRS1, EPX, EZR, F10, F11, F12, F13A1, F2, F7, F9, FARSA, FASN, FCN2, FCN3, FETUB, FGA, FGB, FGG, FGL2, FKBP4, FN1, FSTL4, FTCD, G3BP1, G6PD, GAA, GALE, GANAB, GAPDH, GAPDHS, GAS6, GDF15, GDI2, GDPD3, GFPT1, GGH, GM2A, GNAI1, GNAI2, GNB1, GNB2, GNL1, GPC3, GPC4, GPI, GPS1, GPX1, GRHPR, GRN, GSN, GSPT1, GSPT2, GSR, GSTA1, GSTA3, GSTM3, GSTP1, H2AJ, H2BC12L, H2BC3, H4C1, H4C14, HABP2, HADHB, HBA1, HBB, HBD, HBG1, HBG2, HK2, HLA-A, HMGB1, HMGCS2, HNRNPA1, HNRNPA2B1, HNRNPC, HNRNPD, HNRNPH1, HNRNPK, HOXB3, HP, HPGD, HPR, HPX, HRG, HSD17B4, HSP90AA1, HSP90AB1, HSP90B1, HSPA4, HSPA5, HSPA8, HSPB1, HSPD1, HSPG2, HSPH1, HYOU1, IARS1, IDH2, IGFALS, IGLL5, IGSF8, ILK, IMPDH2, IQGAP1, ITGB2, ITIH1, ITIH2, ITIH4, JUP, KIF13B, KIF5B, KLKB1, KNG1, KRT1, KRT10, KRT13, KRT14, KRT16, KRT17, KRT18, KRT19, KRT2, KRT3, KRT31, KRT5, KRT6A, KRT6B, KRT6C, KRT7, KRT8, KRT85, KRT9, LAMA3, LAMC1, LAP3, LARS1, LCN2, LDB3, LDHA, LDHB, LGALS3BP, LIMA1, LMAN2, LMNA, LPA, LRP2, LRRC47, LTA4H, LTF, LUC7L2, LYZ, MAD1L1, MAN1A1, MAP2K3, MARS1, MASP2, MDH1, MELTF, MFAP4, MLEC, MMP9, MNDA, MPO, MPST, MSN, MTHFD1, MUC16, MVP, MXRA8, MYH10, MYH14, MYH9, MYL12A, MYL6, MYO1C, MYO6, NACA, NAGK, NAGS, NAMPT, NAP1L1, NAP1L4, NAPA, NAPSA, NEU1, NEURL4, NID1, NIT2, NPC2, NPM1, NSF, NT5C2, NUCB1, NUCLEOLIN, NUTF2, OLA1, ORM1, ORM2, OTOG, OTUB1, P4HB, PABPC4, PAM, PCBP1, PCBP2, PCDHGC3, PCYOX1, PDIA3, PDIA4, PDXDC1, PDXK, PFKL, PFKM, PFKP, PFN1, PFN2, PGAM1, PGD, PGK1, PGLS, PGLYRP1, PHB1, PHGDH, PHPT1, PIP, PKM, PLEC, PLG, PON1, PPIA, PPIB, PPL, PPP1CB, PPP2CA, PPP2CB, PPP2R1A, PPP2R2A, PRDX1, PRDX2, PRDX6, PREP, PRG2, PRG3, PRKCSH, PROC, PROS1, PROZ, PRTN3, PSAP, PSCA, PSMC1, PSMC3, PSMC5, PSMC6, PSMD12, PSME2, PTBP1, PTER, PTGDS, PTGES3, PTGR1, PTK6, PTPN13, PTPN6, RAB10, RAB11A, RAB1A, RAB7A, RAC1, RAC2, RACK1, RAN, RANGAP1, RAP1A, RARS1, RBP4, RCC2, RETN, RHOA, RHOC, RIC8A, RNASE2, RNASE3, RNPEP, ROBO4, RPL14, RPL15, RPL23A, RPL3, RPL7A, RPLP0, RPLP1, RPLP2, RPN2, RPS23, RPS27A, RPS3, RPS4X, RPS7, RPS8, RUVBL2, S100A11, S100A12, S100A2, S100A6, S100A8, S100A9, S100P, SCPEP1, SDC1, SDC4, SECTM1, SERPINA1, SERPINA3, SERPINA4, SERPINA5, SERPINA6, SERPINA7, SERPINB1, SERPINC1, SERPIND1, SERPINF1, SERPINF2, SERPING1, SERPINH1, SET, SETSIP, SFN, SH3GLB2, SIAE, SIK3, SKOR1, SLC4A1, SOD1, SOD3, SPOCK2, SPP1, SPP2, SPTAN1, SPTBN1, SRP68, SRSF1, SRSF10, SRSF11, SRSF2, SRSF3, SRSF6, SRSF7, SSB, SSH3, ST13, STAT1, STK24, STK39, SUB1, SUSD2, TACSTD2, TCP1, TEK, TF, TGM2, THBS1, THBS4, TJP2, TKT, TLN1, TPI1, TPM3, TPP1, TRA2A, TRA2B, TRIM16, TTLL12, TTN, TTR, TUBA1B, TUBA1C, TUBA4A, TUBB, TUBB2A, TUBB2B, TUBB3, TUBB4A, TUBB4B, TUBB6, U2AF2, UBA1, UBE2H, UCHL3, UGP2, UGT1A6, UMOD, UPK3A, USO1, VARS1, VCP, VDAC1, VMO1, VPS35, VTN, VWA1, WDR1, XPO1, XRCC6, YBX2, YWHAB, YWHAE, YWHAG, YWHAQ, ZFAND4, ZNF169, ZNF281
